Paper: PMC11907233
Source: Rummagene, which extracts columns of genes from supplementary tables. Genes are given as human symbols even where the study used another organism, and not in the table's order.

Column: fendo-16-1451157.nxml-Table_1-Gene
Genes (7): RICTOR NCOR1 MB21D2 FGF10 PTEN MAP3K4 MGA
